Paper: PMC6724674
Gene lists read by software from the paper's tables and supplementary files (Rummagene). Names were converted to human gene symbols, whatever the organism studied; row order is not kept.

Column: supp_gr.244780.118_Supplemental_Table_S1.xlsx-D538G_Novel_Downregulated_Genes-Gene_Name
Caption: Supplemental Material
Genes (240): MYO7A, STK32C, ATP1A3, PUSL1, CLU, NQO1, RAP1GAP, HAPLN3, PIGS, CYB561, LDAF1, SLC17A7, CD82, MYBL2, TOR3A, ARPC1B, SULT2B1, SUSD5, GSTZ1, BCHE, CDS1, GALNT18, TLE2, THSD7B, SLIT1, GNB1, COL26A1, CIB1, CLTC, PCDH10, TUBB4A, TMEM54, SLC61A1, ANXA9, PLA2G4F, B3GALT6, SCARA3, OCA2, ROR2, LGALS1, AKR1C2, PNMA2, NECTIN1, NECTIN4, DACT2, KIT, ZDHHC12, SEC24D, UGT3A2, PLBD2, PRDX1, DGAT2, GLB1, WSB2, OSGIN1, CAPN5, COTL1, MYH9, CTSB, TSPAN1, PSMD2, IGSF9, RHOV, S1PR5, FTL, GSN, ST6GAL1, ABCC4, SLC38A8, MMP15, AURKAIP1, PHLDA2, GPX3, ELOVL1, LRRC47, NEBL, EPHA3, ACTA2, RAPGEF3, RPN2, SDC1, ISG15, B4GALT1, TRPM4, PLD1, FXYD5, UBE2L6, C5AR1, PLEKHA6, EPN3, AIFM2, TRPC3, RAB39A, P3H2, IGFBP7, AP2S1, FKBP10, CDH1, DDB1, SLC16A14, PRR15L, TMEM37, SHISA5, GJA1, EMC10, SGCG, STAP2, MT2A, ADI1, CNN1, HES4, NTHL1, AKR1C1, TSPAN15, LDOC1, USP5, POGLUT3, NADK, ATP8B1, GNAI2, FN1, LMCD1, POLE4, ZCCHC12, MSRB3, HEYL, HS6ST1, GNS, HPSE, FBN2, IL1R1, CORO2A, TUBA1B, TMCO4, SLC37A1, GAS2L1, GOT2, ARHGEF19, CPTP, SPRYD3, NAAA, CIMAP3, PEBP1, MYL9, SLC44A2, DPP3, LAMP1, SSUH2, COMT, CHST2, DMC1, ATP6V0D1, RBP1, ARSD, P2RY2, SELENOM, ATP2A3, TCTA, NAGA, CAPN1, CORO1B, SLC6A17, LIMCH1, CTSA, PIMREG, SLC30A2, AKAP12, HSD17B10, TJP2, LZTS1, EFTUD2, KEAP1, CRYBG2, VWA1, PTCHD1, CNP, NFKBIA, NMNAT2, MOB3B, PNPO, NOC2L, SRGAP3, RER1, SSU72, CALCB, VCP, NOTCH3, SLC27A3, CPM, CYP1B1, EHD3, MAPK8IP1, TUNAR, PDGFD, SCAMP5, CDH18, TUBA1C, IDH2, SCCPDH, TXNRD1, PLXDC2, ACE, SNRNP25, PIGT, SEMA3F, TCEAL2, PAK4, DDX49, PRXL2B, LRRN4, L1CAM, RAB27B, IGFBPL1, FJX1, PITPNM1, RIPPLY3, LMAN2, SRXN1, CANT1, APLP1, MAP1A, SDF4, TIMP2, TNNT1, MDK, SLC39A11, ZNF462, MAN2B2, MANEAL, GCNT3, ALDH3B2, ADAP1, PROM2, GPR162, MANSC1, MFGE8, VSIG10, BEX1, PSMB4, ANK1

Column: supp_gr.244780.118_Supplemental_Table_S1.xlsx-Ligand-Independent_Upregulated-Gene
Caption: Supplemental Material
Genes (43): GDPD5, NPPC, MMP17, PRSS56, CABLES1, DEPTOR, TNFRSF25, CA2, RAPGEFL1, CBFA2T3, KCNF1, ANO1, NRIP1, HR, FBLN1, ARHGAP26, EPB41L2, NCOA4, ST8SIA4, MAP3K1, PPARGC1B, HSD11B2, SIAH2, CACNA1I, DEGS2, PPM1J, GREB1, PGR, RHOBTB1, PIM1, SLCO2A1, DGKE, THBS1, RASGRP1, ALPI, ALPP, DHRS3, RBBP8, SPCS2, NRTN, MLPH, CA12, NPIPB3

Column: supp_gr.244780.118_Supplemental_Table_S1.xlsx-Ligand-Independent_Downregulate-Gene
Caption: Supplemental Material
Genes (10): CRISPLD2, IGFBP3, ABCA1, ALPK2, AMIGO2, ADAM19, ITGB3, NRARP, ADGRF1, JAG1
